Gene lists read by software from the paper's tables and supplementary files (Rummagene). Names were converted to human gene symbols, whatever the organism studied; row order is not kept.

Genes (10): ACTN4, SCD, CYB5B, PTMA, KRT19, ERRFI1, ZFP36L1, SLC38A2, FAT1, DCBLD2
Column: 43556_2026_592_MOESM1_ESM.docx-2-Target_Genei

Genes (227): KRTAP3-1, TUBA8, CFAP65, RPRM, FKRP, COMMD6, C1orf56, SLC6A6, SPC24, CLCNKB, NPIPA2, ARMC12, DCBLD2, KLHDC9, CCDC80, GCNA, MYL2, ARHGAP11B, F8A3, RSPH9, TLCD4-RWDD3, AGMAT, CCT6B, GIPR, SDR42E2, PCDHGA6, NPIPA7, AOPEP, ZNF587, ANXA10, WNT2B, CHRNB4, ZNF24, MCF2, BEST4, RGS2, ADH6, GOLGA8O, SPTLC3, CHST11, GPR20, CSTA, PPARA, CRHR2, THAP9, SPARC, DLEU7, CCDC116, CD33, ALPP, PAPOLB, CTAGE9, RPH3A, CREB3L1, PRSS33, ST6GALNAC2, STXBP5L, CLEC11A, SCO2, ZNF91, ZNF707, SERF1A, AHNAK2, CFAP52, AMIGO3, NLRP6, CYP26A1, CPED1, SLPI, GCNT3, ZNF550, CLEC2D, RBM12, BLOC1S6, GJC2, ZNF615, CAPS, PDE10A, NPHS1, CREB3L2, H4C16, KCNA7, NFASC, TNFRSF1B, CYP2E1, ETFBKMT, TJP2, H2BC18, NPW, CCDC154, AMY2B, TBX4, LDLRAD2, ANKFN1, FZD9, FAM47E, MYC, ZNF286A, MICOS10-NBL1, RNF112, OAZ3, GAL3ST1, MMP20, NICN1, CDKL1, CCDC160, ZNF320, GPR179, CSF2RA, ABCF2, ZKSCAN1, MAP3K13, HNRNPH2, GATA2, FAM24B, SAPCD1, LEPROT, GSTA1, QKI, P2RY11, NOTCH4, ANKK1, TRHDE, TUSC3, C7orf25, DOCK10, ZNF566, MAB21L3, HAS3, MPP4, LCT, ATXN7, S1PR1, EDA, CAND2, ZNF573, H3C1, CD302, IL12RB2, VAPB, GPR62, CATSPERQ, GBP3, TDRD5, HLA-DQB1, SYN1, PI15, MATR3, TNFRSF6B, RIMS2, CYB5R5, BCL2L11, RPL36A-HNRNPH2, ZNF419, FAM156A, TUBB2B, KLRC4-KLRK1, ATP8B4, CHST14, CTXND1, LIPT2, ZNF44, HEPH, ZNF772, TAS2R31, LIPG, F8A2, FGF22, BTK, ZNF641, LAMA1, CHCHD10, LCN2, TMEM250, UPK3B, PDK1, CDRT4, FBLN2, HYPK, CD200R1, TEX36, HOXB8, ANGPT2, NRXN2, FAM227A, PRSS27, KCNQ3, SMPD3, ZNF266, USP6, HABP2, PCDHGB7, EGFL8, ZNF607, PCDHGA8, RBBP8NL, GET1-SH3BGR, RFLNA, KCTD16, LTA, ACTL8, CISD2, EPHA8, SNAP25, PCED1B, DLG2, NPB, ATP12A, VTCN1, H3-5, ATAD3C, LILRB3, ZNF28, DMAC2L, PRRG1, ACVRL1, IL3RA, TMPRSS13, ZNF493, GJA1, COL17A1, DGKH, TRIM29, STIMATE-MUSTN1, WNT16, ASB1, ITGB8
Column: 43556_2026_592_MOESM1_ESM.docx-4-gene_symbol

Paper: PMC13601434
